Paper: PMC13612829 (part 1 of 3)
Source: Rummagene, which extracts columns of genes from supplementary tables. Genes are given as human symbols even where the study used another organism, and not in the table's order.

Column: 41467_2026_76648_MOESM18_ESM.xlsx-Figure_2d-f-Unnamed_2; 41467_2026_76648_MOESM18_ESM.xlsx-Supp_Figure_2e-o-Unnamed_2
Genes (572): EIF2S2, RIPK1, NRSN2, RNF10, JPT1, SNRPB, PLEKHJ1, PSMA7, ZBTB4, RTL5, MKNK1, BTG2, RAC2, LRRC59, SGSH, NUBP2, CCDC28B, RRBP1, PRMT2IP, BHLHE40, G6PC3, PNPLA2, PRPSAP1, NDUFS2, EMP3, DOCK2, TRIM11, NOC2L, UBXN11, NAGLU, NPRL3, RNF216, CRIP1, ATP6AP1, ITGA7, SMARCD3, R3HDM4, PGD, SCAMP2, MTCH1, STRADA, PTOV1, TMEM59, CREBBP, DCAKD, RSPH9, WSB2, NSFL1C, DNAJC14, PSMC3, IRF2, SKI, PAFAH1B3, HIVEP1, ITPRIPL2, RPS6KB2, DNMT1, NFKBIA, PTGDR2, CAT, RBM23, CPM, TYMP, DENND5A, SH3GLB2, ZNF687, NCSTN, BCL7B, RALGDS, VOPP1, SMARCD2, CTSH, RHOC, TMEM214, MLLT1, NPTX1, FBXO46, GAK, SOCS3, DNASE2, PYCR2, LASP1, ECH1, DTX1, NDUFA11, ARHGAP4, PRKCSH, EIF1, ZBTB7A, ANAPC5, PIGT, DPM2, LAMTOR4, TMUB1, SHISA5, CAD, SEPTIN8, FLII, ATP2A3, TRIB3, KDM6B, PDAP1, MGLL, DUS1L, SLC8B1, ZNF219, UBA52, CDK16, LMF2, DCXR, HDHD5, YIF1B, GDF11, CDC20, KHNYN, IFI6, GPAA1, CTSZ, MAN2C1, MTSS1, PNPLA6, SDF2, MNT, ZRSR2, POLR2C, MRPL20, PSAP, FIS1, ASB6, NRROS, HMOX1, IDH3B, SLC75A1, POM121C, ARHGAP45, USB1, SIPA1, GCOM1, PCNA, TOR1A, ICAM3, AP4M1, PANK2, TMEM127, TM9SF1, ZDHHC16, RPL28, UGP2, PIH1D1, PEX5, RNF166, BID, ARF5, CTDSP1, GTF2A2, TIMM29, SIVA1, CDKN1A, LTBR, TUBB3, ORAI3, RAB1B, IL10RB, MIDN, UBXN6, DPP9, RASGRP4, FPGS, C19orf53, KCP, TMUB2, ALS2, NFE2L1, GRK2, STAT3, PEPD, TUBA4A, MAGED1, RINL, ZNF319, APOBR, ADISSP, GMPR2, ANTXR2, TGFB1, ITPRIPL1, RNASE2, CHCHD2, BCKDK, SMIM12, SLC29A1, RPL22L1, ZXDC, TMBIM1, AP3D1, MOB3A, ACADVL, PIP5K1C, NPC2, YIPF2, RBM5, HACL2, DCTN1, ADAMTS7, ZNF768, TBCB, DGCR2, SPART, MTCL2, GIPC1, DDX23, LAPTM5, BBLN, PRICKLE3, CLEC16A, SETD1A, BRPF1, ABHD12, HNRNPL, PARL, ZNF646, LSM10, LONP1, NARS1, LMAN2, JDP2, ATP6V0B, LRPAP1, CIRBP, RNASET2, IMPDH2, APEX2, DDOST, EHD4, HSD17B10, EBP, DCTPP1, SLC10A3, SMG8, ATAD3A, TBC1D9B, ATP6V0C, SEC16A, UBE2C, STXBP2, BRD1, TRPV2, NDUFC2-KCTD14, PSMD6, CORO2A, COX4I1, CYP1B1, IRF3, IL17RA, GMPPB, ARFIP2, ST3GAL2, SSNA1, ZNF598, HMG20B, ABHD17A, EXOC7, MAPK12, ALYREF, TSSC4, TUBGCP2, TADA2B, EME2, MYO1C, RELA, SH3BGRL3, SAMD14, ATP5F1B, HPS1, KAT8, ZNF490, ARFGAP3, RNF126, PCK2, ST6GALNAC6, PROSER1, GAMT, TSPAN17, ISYNA1, ATP6V1F, VEGFB, CCDC12, S1PR1, GANAB, ZNF142, TRIOBP, RUSF1, SDF4, RGS19, GGA3, PLTP, PKD1, HEBP2, PRC1, HSD17B4, PFDN5, RBM4, KDELR2, GRINA, WBP2, FEN1, BAP1, MBD3, HIC1, CCDC88C, LIG1, RPL8, PTMS, DSTYK, PHB2, MCRS1, FTH1, TMEM101, GIT1, VSIR, VPS37B, RANGAP1, HYAL3, STAT5B, RNF24, SYNGR2, LAS1L, TP53I13, PRAM1, SSR2, RHBDD2, ZNF496, SMG5, HSPG2, MYO1G, TNFAIP2, DBNL, SLC35D1, EEIG1, RNF31, FCGR1A, TAF13, CYTH2, NECTIN1, NCBP3, VAMP2, KLHL21, VPS39, FBRS, RAB35, PRR29, TAX1BP3, PRSS57, CLCN7, IGFLR1, HMGB2, PABPC4, AKNA, ESYT1, TACC3, FAM117A, MYADM, DGUOK, CACTIN, SAMD4B, GPS1, ARID3A, SCAF1, CLN3, EMC3, CAPG, SNRNP70, CENPX, TUBA1A, TLE5, ZSCAN25, LZTS2, C14orf119, VPS37C, EVPL, STRN4, UBAP2, RPL19, CSNK1D, CIZ1, SLC41A1, ITGA2B, MTF1, SLC37A4, ADIPOR1, MRPL38, BSG, TKFC, ETFB, PIGS, EGLN2, TMEM63A, NCLN, MAF1, LAMTOR2, NOTCH2, CYB561A3, BTBD2, UBR4, MRPL16, PCNX3, RUBCN, QARS1, HNRNPUL1, PKM, CCDC71, SLC39A3, ASB8, NIBAN2, PI4KB, AARS1, VAT1, ST3GAL4, SLC15A3, SNRNP200, ZNF385A, LAMTOR1, SNRNP25, MRPL32, MFSD12, TMEM250, LRP10, KCNMA1, CNN2, UBXN1, SLC25A29, CD151, VPS18, ELOF1, CALM1, SOX13, CTSD, EIF4G1, SOD1, TRIM32, IFITM3, LRRC57, CD63, YPEL1, SUN2, ITPRIP, LRRC14, MYL12A, IP6K1, CLEC11A, PPIB, SH2D3C, NDEL1, SLC2A6, ZNF444, RETREG3, ARL8A, DHRS4L2, SPRYD3, PISD, PGAM1, MAD2L2, UCP2, CLTB, SHMT2, SIRT2, TNIP1, SLC25A39, HDLBP, SH3GL1, MAZ, NDUFV1, TEX264, GOLGA2, HDAC7, JAK3, LRRC41, CLN6, NCOA4, CHMP1A, MLYCD, WDR55, PPP1R9B, MPP1, B3GNT9, IPPK, STING1, TNFRSF10B, NUMB, EDC4, RPLP0, CSRNP2, FBXL14, SAP18, MICAL1, RASAL3, CCNDBP1, CHMP7, OGFR, PES1, SHKBP1, TINF2, PPP1R15A, ARHGEF2, SLC25A35, RPL31, ANAPC11, MRPL27, MRNIP, MYO1D, CSRP1, ZNF581, MYO1F, RNF7, ELMO2, ITGA5, PLEKHG2, PLAUR, ACAA1, PDXP, SLC1A5, TK2, CYBC1, CELSR1, MGAT4B, ZDHHC24, SAR1B, TLN1, SFXN3, MAN2B1, SLC66A2, FLNA, RPL27, IDH2, SRPRA, NAGK, NME2, ESRRA, SLC33A1, NDUFS8, CHPF2, GGH, SLC35E1, FIBP, JMJD8, ZNF48, B3GAT3, ATP5F1D, RIC8A, ARHGEF40, TPCN1, CAMK2B, SPNS1, ATXN2L, MAPK13, SRA1, CPSF1, PPIL2, BSDC1, NUMA1, AKT1, UQCRC1, MANF, OAZ1, APOE, AGTRAP, FARSA, AP2M1, PTGES2, RPL36A, FGFR1, DTYMK

Column: 41467_2026_76648_MOESM18_ESM.xlsx-Supp_Figure_2e-o-Unnamed_19
Genes (559): TEX264, RGS19, G6PC3, GOLGA2, CCNDBP1, NMUR1, EMC3, SSR2, IFI6, CSRNP2, HDHD5, CAPG, RAB35, SPAG9, SRSF7, NPC2, VPS39, CDC20, C1orf174, ATAD3A, ZFAND1, TLN1, MTCL2, CPM, RPL22L1, SCAMP2, RNASE2, PAX5, ISYNA1, KDM6B, SLC5A10, ATXN2L, RELA, SKI, EXOC7, NUMB, SLC15A3, PARP16, TAF13, TNFRSF13C, PANK2, PES1, BCL7B, PARP15, SLC25A35, FBRS, TOR1A, ANAPC5, UPF3B, TUB, FIS1, CHCHD1, HYAL3, NCSTN, GOLGA8A, RPL27, DNMT1, CDKN1A, TBC1D9B, UBE2C, UBE2O, MRPL41, VSIR, SIRAL2, CTSC, CLASP2, SMG8, ITGA7, RIMS3, B3GAT3, DBNL, RAC2, SLC35D1, DUS1L, BSDC1, TK2, CEP85, LMAN1, ZNF581, EIF2S2, IDH2, ALYREF, MLLT1, GTF2A2, PHB2, SSNA1, MIEF1, EIF1, ST3GAL2, FIBP, GCOM1, FBXW5, FCGR1A, CD151, VAMP2, SOX13, NCLN, PRSS57, CLTB, TKFC, ZBTB4, CAT, C3orf62, EBP, TIMM29, MTCH1, ASB6, FBXL14, ESRRA, MAD2L2, IPPK, ESYT1, PISD, MYO1F, RETREG3, RASGRP4, NDUFV1, NECTIN1, SAP18, TMEM127, BTBD2, MECP2, RBM4, IDH1, NDUFC2-KCTD14, SRA1, B3GNT9, POM121C, NOTCH2, ZDHHC16, ZNF768, SMARCD2, GIT1, CTDSP2, SRPRA, C14orf119, AP1B1, GGH, MAPK12, CTSD, IRF3, ST3GAL4, MRPL38, SAMD4B, APOE, EEIG1, CTSB, VEGFB, BAP1, SOCS3, CAAP1, ELOF1, MGLL, MAGED1, PI4KB, ZNF319, FLNA, CENPX, COX4I1, ATP2A3, CCDC12, RPL36A, TRIB3, CIZ1, PTGDR2, MRPL27, SCML4, NIBAN2, HMGB2, SLC10A3, RTL5, CYBC1, DGUOK, GPS1, ARL16, SLC75A1, NUP153, ZNF385A, SHMT2, SRF, FPGS, WBP11, TTC21B, DCTPP1, GRINA, SH3GLB2, PPIB, SLC25A29, EGLN2, SNRNP25, FBXO46, MRPL19, LMAN2, PGD, CD63, PEX5, MRPL16, ANAPC11, TRIM11, ITPRIPL2, ANTXR2, MYO1D, SPNS1, TUBB6, AP2M1, HDLBP, SIVA1, ZDHHC24, RHOC, HSPG2, ITPRIP, TMEM229B, ZNF646, GOLGA3, RPL19, SYNGR2, GALNT6, NPTX1, PDXP, SPRYD3, DDX23, PGAM1, CNN2, BSG, LAMTOR1, RTL6, IL17RA, ZNF490, VPS37C, RINL, ARID3A, PCNA, PIP5K1C, TTBK2, EMP3, ELF4, MEAK7, FAM222B, SAMD14, NDEL1, TP53I13, ST13, UBR4, PDZD4, S1PR1, RPL28, TNIP1, B3GALT6, ARL8A, NME2, SLC41A1, VOPP1, GATD1, NUMA1, RBM23, POMT1, BHLHE40, TMUB2, RPL8, SLC29A1, WSB2, MRPL28, LAPTM5, CYB561A3, GGA3, ZNF142, SMG5, DNASE2, SDF4, CHMP1A, PEPD, RIPK1, SH3GL1, PSMC3, SLC66A2, PYCR2, TMEM214, MOB3A, ATP6V0B, CRIP1, ITGA5, FAM117A, PNPLA2, ABHD17A, DENND5A, ARHGEF40, KDELR2, CTDSP1, ASB8, MRNIP, ARFGAP3, FTH1, MPP1, ZNF219, YIPF2, LTBR, ORAI3, DGCR2, RALGDS, NSFL1C, CHCHD2, KAT8, JMJD8, MCRS1, MYO1G, SNRPB, TRPV2, DCAKD, RNF166, E2F2, VPS37B, EVPL, SAR1B, GAMT, RFX3, TNFRSF10B, HSD17B4, ZNF496, MRPL32, CLEC11A, PTGES2, SDF2, ZNF48, SLC2A6, CREBBP, LONP1, MIDN, UCP2, SLC35E1, NRSN2, PFDN5, SLC39A3, ITPRIPL1, DHRS4L2, YIF1B, WDR55, JAK3, DTYMK, TMEM59, PLAUR, RRBP1, LRBA, RXRA, IP6K1, UBAP2, BBLN, ATP6V0C, TAX1BP3, RUSF1, RAB1B, HPS1, DPP4, LRRC14, FEN1, FLII, APH1B, ZSCAN25, LAMTOR4, HIC1, NARS1, NAGK, AGTRAP, MAT2B, APEX2, TNFAIP2, BRD1, PIGT, ARHGEF2, ATOX1, ALG12, STAT5B, PTMS, MBD3, AP4M1, ST6GALNAC6, SIRT2, PRR29, CCDC71, CLN6, SHKBP1, HIPK3, STING1, DDOST, ATP6V1F, TSSC4, XAB2, ITGA2B, IFITM3, MAF1, ZRSR2, PDAP1, RPS6KB2, DOCK2, DSTYK, GIPC1, MRPL20, TUBGCP2, LRRC57, LAMTOR2, PPP1R9B, SPART, RSPH9, WBP2, DCXR, PAFAH1B1, MTSS1, LIG1, SMIM12, PRAM1, BTG2, SEPTIN8, SIPA1, ANKRD13C, RUBCN, STRADA, HMOX1, EIF4G1, DPM2, CD58, UBE2L6, SH3BGRL3, CSNK1D, GRK2, NDUFS2, GDF11, ING4, ETFB, TADA2B, MAN2C1, TUBB3, PRC1, PCNX3, UBA52, AGO2, CHMP7, MCM3, JDP2, IL10RB, LAG3, CLN3, TUBA4A, DMAC2, SOD1, KCNMA1, MICAL1, PIP5K1A, CXorf38, ZKSCAN1, VAT1, ZNF253, UGP2, IRF2, UBXN11, DAD1, RNF216, NDUFS8, SEC16A, MFSD12, PRMT2IP, TLR2, SLC37A4, LRP10, PRKCSH, ZBTB7A, RIC8A, PARL, LSM10, FARSA, CCDC28B, ULK3, CSRP1, GPR68, GPAA1, KLHL21, SLC25A23, JPT1, TMEM101, GAS7, BRPF1, MAPK13, DPP9, DNAJC14, CORO2A, ZBTB26, LRPAP1, TRIM32, SHQ1, IGFLR1, UBXN1, ARFIP2, TUBA1A, NAGLU, TPCN1, SNRNP200, MANF, GCNA, MTF1, NRROS, UBXN6, RBM22, ICA1L, CYP1B1, LZTS2, PRPSAP1, MEF2A, TMUB1, SFXN3, PSMD6, DCTN1, PDLIM2, PROSER1, KCP, IMPDH2, SLC33A1, ADAMTS7, APOBR, FHIP2B, LRRC41, GMPPB, SCAF1, NCOA4, AKT1, NOC2L, TMEM250, ADIPOR1, GAK, DTX1, PABPC4, MGAT4B, SH2D3C, MYADM, TMEM11, ZNF598, CALM1, RANGAP1, ERI1, TMBIM1, RNF7, STAT3, R3HDM4, TMEM63A, TYSND1, ZNF687, SEC31B, MYO1C, ATP5F1B, ZNF414, CCDC88C, PSAP, BRK1, ARHGAP45, LRRC59, ZNF444, SHISA5, EME2, AKNA, QARS1, SGSH, NDUFA11

Column: 41467_2026_76648_MOESM18_ESM.xlsx-Supp_Figure_2e-o-Unnamed_36
Genes (356): VEGFB, RPL13A, SESN1, SDHC, FBXW5, FOXH1, PSMD9, GNA12, SNF8, ARRB2, SLC25A39, C12orf76, MIEN1, TP53INP1, COG4, FXR1, TUBA1A, PTMS, RPS20, ATP5PO, NDUFS2, DBI, TP53RK, TNIP1, RSRC2, SWAP70, RHEB, NQO1, LIPA, EDF1, STAT2, BTG1, DRAP1, RPS26, STRAP, UBA52, FLNA, SORBS3, ZFAND1, RELA, SH3GL1, PLIN3, UQCRC1, CS, GDI1, DTNBP1, TRAPPC2L, CORO1B, TIGAR, TMEM101, ACTR1B, AVEN, RHOC, ARAP1, ZC3HAV1, DIAPH1, BNIP3L, DNAJC17, COL9A2, SYVN1, AP2M1, FAM168B, FERMT3, BAK1, RNF135, ST3GAL2, ACTB, RAB37, NSFL1C, ASB8, MICAL2, NAPA, SPIDR, RPL23A, NDUFS7, FAM117A, FCGRT, NLRP3, MXD3, ARHGAP4, TMEM219, RASD1, HDLBP, C8orf82, ACP5, HADHA, MRNIP, RPS24, GDI2, CSRP1, TOLLIP, CHMP2A, UBFD1, GIPC1, RPL14, SLC2A4RG, NUDT16L1, ATP5F1A, ATP6AP1, SSH1, SEC61B, CDK2AP2, PRPSAP1, R3HDM4, ZNF490, MED4, VRK3, DCTN1, FKBP8, SLC25A1, GYS1, UBXN11, IFITM1, UBE2J2, GAPDH, EGLN2, STXBP2, TAOK3, CLN3, DPYSL3, SAP18, TNFAIP2, SERTAD1, ESRRA, DYM, LYPLA2, ECHS1, GMIP, TXN2, HSDL1, ZNF385A, IP6K2, AHSA1, KANK2, NIBAN1, SPHK1, CCR10, ZNF134, UNKL, STAT3, ATP5F1D, GTF2H5, SKIL, LSM6, DUSP3, MMP24OS, MXD4, ZNF428, BIN3, UBE2O, PRKD2, ZYX, BID, SNRPG, QARS1, PTGDS, PCIF1, DNAJA4, PTOV1, CTSZ, PCYT2, FUCA1, ALDH16A1, OGFRL1, BEST1, ATP6V0C, ATP5F1C, RPP25L, MAPK1, RAB34, CHMP1A, ANXA7, MCL1, RTL5, HNRNPH2, SAMHD1, RARA, KIF1C, YWHAG, CTSB, GPR108, BAG1, MOB1A, NSMAF, ABRAXAS1, MRPL43, PNPLA2, TATDN2, SAT1, C19orf25, SLC25A20, SNAI3, NOP53, PLEKHO1, SYMPK, NME3, RPL26, OTUD5, FIS1, TNNT1, SLC66A2, ETFB, STAMBP, ZNF574, KDM6B, RPL29, CIRBP, RIN1, VPS26C, LGALS9, ZNF286A, ACADM, RPLP0, VAT1, WASF2, DPF2, MCRIP1, TSSC4, JPT1, RPLP2, ECI1, ANAPC11, POMT1, SIN3A, DVL2, HOOK2, CMC2, PRICKLE3, GPX4, VKORC1, HK1, ARF3, CSF1R, CALM1, KEAP1, TBCB, ATMIN, DPH1, LACC1, CXorf38, REXO2, ISCU, RNASEH2C, HEXA, CCDC69, KIAA1191, RPL8, MDM2, LATS2, ASB13, ECH1, LPAR2, MYO1C, KLHL21, DHRS4, FAH, PKM, CORO2A, RPL30, CTNNA1, CAPG, BMF, SKP1, AGO1, FAAP100, HIP1, PEPD, CSRNP2, TRPC4AP, NOSIP, FOS, ABHD17A, NAA60, COX5A, MGAT4B, NPRL3, FRMD8, IP6K1, CCDC12, SDHB, GAS7, RBM22, MKNK1, MPP1, C12orf57, NISCH, MATK, SIPA1, ALAS1, TBC1D10B, TECPR1, NME4, GAREM2, PATL1, EMC10, ARF1, NUP214, YPEL3, MYL12A, PLPBP, MEAF6, GUK1, RPA2, B3GNT4, BLOC1S2, GNB1, CALCOCO1, LAPTM5, POLR2F, ELOF1, CD63, NT5DC2, GLOD4, PSKH1, WSB2, SEC13, PPM1M, DNASE1L1, CDIPT, NDUFA11, SH3BP1, MAP3K11, MSRB1, LRRC58, CORO1C, ATP6V1F, VPS51, RFXANK, GDE1, LSM12, DAP, LGALS1, ABCF3, ABTB1, L3MBTL2, TRIP6, RACK1, PAQR3, SLC10A3, OSBPL8, TIFA, SERTAD3, SEC61A2, COX17, APOE, SH3BP5, DCTN2, CPNE1, LRRFIP2, LAMTOR2, TRAM2, GSN, ALDOA, XRCC1, WBP1, PABPC4

Column: 41467_2026_76648_MOESM18_ESM.xlsx-Supp_Figure_2e-o-Unnamed_53
Genes (576): LPCAT4, VPS37C, BAIAP3, ANAPC11, ACCS, IQSEC1, AMD1, CAPN12, ZNF687, MSH6, PIK3R3, BAZ2A, USP48, MFGE8, INTS2, GOLGA2, GTF2B, TMX4, DMAP1, ARL15, VAV2, ARPC5L, TWF1, LZTS2, SMG1, MXD4, NEMP1, GIPC1, PHKG2, GOLGB1, GM2A, PGAP3, PRDM10, HNRNPF, PLIN3, GOSR2, CDC50A, DUSP4, RBM4, C19orf44, HOMER2, OSBPL2, MRPL41, RAB5C, SLC41A1, ZBTB4, PHF20L1, RBM18, ARMC1, STAT3, TIMP1, PGM2L1, COX6C, BRAF, ATP8B2, CLSPN, DDX23, BCL9, MCM2, BSG, EXOC6B, RHOG, CCDC69, LOXL3, SEC61B, NDRG2, RCAN1, CYBC1, MBD2, SHC1, RHOC, TUBA1A, PCNT, MED21, HECTD3, GATAD1, PFKFB2, SLC2A6, TPP1, PDK2, GMPPB, ZNF562, SRRM2, ARG2, ASH1L, AP4M1, ZNF704, STRN, ZNF513, RBBP7, CDK10, MTMR12, TMEM14B, PIP4K2C, RELA, PRR29, HSP90AA1, CBX3, RNPEP, ZNF644, CYB561, FADS3, SLC2A3, TADA2B, MYD88, UHRF1, TRAF4, ARHGAP1, DAP, MTSS2, AKT1S1, SLC18A2, MARCHF1, GOLGA3, VCP, MMP14, JMJD6, RFX2, E2F4, TAL1, SCAMP2, MPP1, NEIL1, ZBTB39, PIK3CB, PHC3, GIT2, SMPD3, ARID3A, EZR, NCOA4, CYB561A3, NQO2, LIN37, NFS1, SCYL3, DENND4A, ATP6V1H, SETD1B, DONSON, SSR4, PRC1, ARHGAP21, MAP3K11, PGAP1, CYP11A1, GPR108, FBXL20, AP5Z1, CARHSP1, CIB1, ZNF528, CLN5, CHMP1A, SRI, DKK3, GALNT6, ZNF83, NDRG1, RPS6KA5, ZNF75A, RBM5, EDC4, TK1, CTCF, C19orf25, ELOF1, TNS3, ADAM17, APH1A, RHOT2, CD63, AP2A2, LMO2, HSPG2, LRP10, HPSE, HES6, TSPYL2, PRP4K, FAM3C, BST2, SKP1, ZNF12, UBE2D3, ELL, DSN1, ANKLE2, SORBS1, IDH2, AZIN1, MTFR1L, C18orf54, SSC5D, CASP3, ORMDL3, SACK1A, RPA2, PRKD2, ERF, FMR1, RBM23, INPP5E, HDAC7, SYTL4, AKT1, SF3B4, RBMS1, GGA2, PPM1G, NDST2, AIF1L, SLC29A1, TMEM64, HGS, HYI, CHD1L, PLLP, ANKRD13D, MTHFSD, CHD8, LSM1, RETREG3, BAG5, IRF2, PEX26, IPPK, ADCY6, TTYH2, NAB2, RECQL4, STXBP2, FEN1, GLYCTK, GABPB2, ZNF564, KHSRP, NBPF20, ZNF461, GUK1, TIGD2, ZSCAN18, MIDN, JAG2, ATP5ME, SRF, MBD6, YPEL3, ZNF784, CRELD2, TMEM131, CYP1B1, OGA, PDE3A, ANGEL1, C12orf76, HNRNPL, MBP, BECN1, DIAPH1, MCM4, KIAA1191, DBN1, AP2M1, NAA80, SLC61A1, ZNF135, PABPC4, PHF23, GPATCH2L, CSRP1, PABIR2, C17orf107, RAPGEF3, IGFBP7, MTSS1, OGFRL1, GGA3, PPIL2, PTOV1, PNMA5, LAMTOR1, RAP1GAP, FLNA, PIGG, PDCL, ORC4, PHC2, CDK17, SLC10A3, HSDL1, UBR4, TNIP1, WSB2, ZBTB16, BCL2L12, TESK1, ZNF426, BRPF3, EMC7, ATM, YPEL1, SORT1, RAB15, SFXN3, NOTCH2, TEC, ABHD14B, LHFPL2, AAGAB, ERGIC2, FCGRT, NDUFA5, RAB6B, RRBP1, TMEM127, PDK1, PFN1, QTRT1, ZNF490, PRKAG1, LAMA5, PARP1, MYADM, UBE2N, CFAP161, STK24, ZNF417, RUBCN, KAT7, SFMBT2, CMTM7, SHOX2, CLCC1, SMIM29, CAPN1, NECTIN1, ABRAXAS1, XRCC1, CCDC14, ARAP3, HIPK1, ANGPT2, NXF1, SMAGP, VPS11, TAOK2, BTG1, ABCA7, MED26, PIAS2, CDK11A, ZNF778, PRMT2IP, ASB6, HP1BP3, NPTX1, NUP58, PLAGL1, CNPPD1, HENMT1, STMN1, ERCC6, UNC119, NISCH, TMEM59, ZFX, SEPTIN8, MEF2C, MYO1C, CTSZ, FYCO1, HEG1, CERT1, TGM2, LYPLA2, SCYL2, CYRIA, SLC11A2, KDELR2, TRIM62, ACSS2, LIME1, DYNLL2, PIK3C2B, GPR162, MRNIP, HIRIP3, SIX5, RNF6, IFITM3, PLTP, VMA21, DCAF4L1, GALE, ATP6V0D1, HELZ2, POLE3, NAGA, SP2, ZNF318, CBX8, AP5S1, PDCD6, SNX33, MIDEAS, WBP11, RAB5IF, ARPC5, DVL2, ATOSB, RRM1, FBXL18, SLC35A2, TMEM63A, DUSP7, RABIF, MKNK1, TM9SF1, ABHD4, ZNF611, TOB2, ZSWIM8, SSH2, POLM, VRK3, SDF2, ITSN2, USP8, CLASP2, FAM53C, LYSMD3, DAD1, GOLGA1, ANO10, SPTY2D1, TBC1D10A, CSRNP1, USP34, PISD, ARFGAP3, PRKAR1A, HJURP, HMGXB4, SUMO3, GK5, ACTR1A, RANBP3, DNASE1L1, GTF2A2, CDC20, CDK11B, IGHMBP2, PLIN2, CHTOP, ANKFY1, UCK1, TRIB2, ZCCHC14, FAM32A, ACADVL, TBC1D5, FHOD1, UBE2Q1, IL4R, ZNF761, MATCAP1, CLCN7, MCM5, JPT2, U2AF2, ETFB, INPP5K, SLC26A6, DNAJB2, U2AF1L4, SIRT1, ETV3, HMOX1, CERS2, IL10RB, RNF166, RSRP1, UBAP2, ALDH16A1, DECR1, FOXH1, FAM229A, PHKA2, ATP5MF, MYO1D, NES, TNNT1, ZNF543, EPB41L2, WDR45B, GLYR1, HDAC5, DPP9, FYRD1, TPM2, TP53BP2, ALDH5A1, MSI2, MEF2D, LIMD1, SIRT7, BBIP1, VPS37B, NRIP3, FBRS, MEIS1, TOM1L2, MYLK, CDC37, POLE, CCNT1, CCSAP, ELMO2, PER3, RALGDS, CNIH1, SMURF1, CUL7, PARP12, UQCC2, HECTD1, DDX41, TMBIM6, CHERP, HNRNPH2, PIK3IP1, PHF12, PRDX3, ZRANB1, GRIN2D, MAN2A2, GP1BB, GON4L, SUN2, CCDC88C, TRPM7, ABCC4, CCNDBP1, PLA2G6, ABHD17A, GET4, ARHGAP33, ZBTB45, CLTB, GORASP1, SLC25A39, NSMF, SERINC3, SYN3, ZBTB14, HDLBP, HSPA6, SLC39A13, STX3, SAFB, AP1G2, NIBAN2, LMTK1, UQCC6, FCHSD1, PEPD, CCNL1, COPS7A, PITPNM2, ACTN1, CACTIN, ALAD, DDX59, C1orf174, MSL3

Column: 41467_2026_76648_MOESM18_ESM.xlsx-Supp_Figure_2e-o-Unnamed_70
Genes (129): PARP1, FMNL3, COPS7A, TMEM80, PARP4, PAN2, RHOC, ITGB1, VDR, IVNS1ABP, DDX23, DUSP5, IFITM3, NRIP3, GOLGA3, PHC1, ZNF687, BSDC1, DNAJC14, SAMD8, SFXN3, RSBN1, PDE3A, CLCC1, ZNF692, FEN1, ARHGAP22, OSBP, NES, DDX59, TMCO1, PRICKLE1, SCAF11, POLD4, TOR3A, ENO2, SLC39A13, RAP1GAP, MTFR1L, CASP9, RNF141, SF3B4, RBM4, HENMT1, NECTIN1, CSRNP2, CDK2AP1, NTRK1, HDAC7, SLC41A1, VPS36, TAF10, UBR4, CRTC2, AP4B1, CHEK1, RHOG, ZNF37A, C12orf76, CCNY, HSPG2, VPS37C, STAT2, EFCAB14, M6PR, DPP3, NT5DC3, GNS, CSRP1, UBE4A, ASPM, LAMTOR1, CKS1B, ZBTB16, SORT1, SRSF4, ELOA, MAP3K11, TIMELESS, HP1BP3, IKZF5, KHDC4, UBE2Q1, MKNK1, PHC2, CHTOP, UROS, DSTYK, UQCC6, CELF1, TUBA1A, MOB2, TPP1, RNF6, FGF23, CACYBP, VPS11, LAPTM5, PPP1R12A, NXF1, PRKAG1, NBPF15, ERCC6, CD63, VAMP1, TRIM62, RELA, UBXN11, PRR5L, CDC20, BAZ2A, SFMBT2, PIK3R3, CERS2, DNAJC4, PTMS, MOV10, FOXJ2, GPR162, CYB561A3, FIRRM, NAB2, FKBP4, RAPGEF3, CDK11A, PRDM4, IGHMBP2, RIC8A, TMEM63A

Column: 41467_2026_76648_MOESM18_ESM.xlsx-Supp_Figure_2e-o-Unnamed_87
Genes (468): GDF11, PPP2R5C, ARPC3, TUBA1A, PIK3R6, INCENP, ARID5A, HSDL1, ATM, EPS15L1, SNCA, FAM193B, THNSL1, MIDEAS, C19orf53, LSG1, CYB561, NAPB, CFAP161, NAB2, ZBTB2, IFT27, GET4, DDX23, NUMB, CLK1, ACD, RAB29, NDRG2, GDE1, SIRT7, ZNF761, OGA, SPSB3, TPM4, BSG, SH3BP5, SFXN3, CDK10, TTLL3, XRCC1, TEC, TMEM131, LDLRAD2, ZNF461, CAMTA2, DAPK3, ACAP2, NSMF, OGFRL1, DSE, MOV10, ZNF229, CD300A, SLC20A1, ZNF75A, ZFP36L1, DUSP22, CEP192, SYTL4, TMEM163, ZSWIM8, OTUD5, CLASP2, LTB4R, TONSL, CBX8, BACC1, ZNF136, SEMA4C, HYAL2, HMGCR, LMTK3, FNBP4, INTS5, KBTBD4, SAMD14, AKT1S1, NAPA, ANKLE2, DBI, CPTP, HYI, GOLGA1, PITRM1, KDR, NXF1, LRP10, ELOF1, MYLK, RNF181, MXRA7, AZIN1, RBM5, INPP5E, ZNF417, WT1, CACYBP, GAK, GTPBP1, MTMR4, SH3GL1, LIN54, SRRM2, RELCH, PDGFC, ZNF780B, ZNF354A, TMEM63A, MCL1, ZFTRAF1, CPAMD8, NCOA4, RNF168, ERF, ZNF546, EDC4, ETFB, CYP51A1, WASF1, BTBD9, CDC73, SLC39A13, MTMR12, PRKAR1A, SUFU, ZNF577, PIGQ, NPTN, TMEM245, MOB3A, CYB561D1, TMCO1, NR1H2, RNF103, IGHMBP2, ZBTB14, NDRG1, WDR77, MICAL2, CRELD2, MFGE8, LSM14B, AP1G1, TRIM8, RNF166, TIMM8A, STAT2, EME2, FKBP4, PNPLA7, PLEKHF2, ATG5, ELL, GPR162, PAN2, SSR4, POU4F1, HJURP, NCKAP5L, PDCL, HDAC7, AP2A2, GSK3B, MLLT1, VPS37B, VPS53, TSC1, CCDC82, VPS11, SLC66A2, ARL15, SIRT2, ADCY6, DCAF15, MRNIP, GALE, CSRNP1, SF3B4, CDC50A, SYNM, TRAF4, CNOT6L, C17orf107, TESK1, DECR1, TRIM62, RCBTB2, RECQL4, RAB5C, DONSON, GIT2, KLHL11, FHOD1, TPGS2, CORO1C, NBPF15, PITPNM2, CEP85L, AKT1, MATCAP1, PRKAG1, MRPL41, CDK9, ZNF687, CYBC1, ACTR8, TEX2, STAT1, MBP, TAB3, DUSP4, SENP5, BTN2A1, ZNF611, PDE3A, GBGT1, UBE4A, RELL2, RNPEP, KRCC1, NHERF2, ALAD, PHF19, GGA3, SLC17A5, NFS1, SLC29A1, PLLP, LYPLA2, GOPC, TUBA4A, ANO10, AP1G2, ZNF101, UNC119, CCDC6, ERCC6, RANBP3, FHL2, HPSE, NT5DC2, LZTS2, SYNGR2, DNAJB2, ROCK2, CIDEB, BRF2, SLC9A5, DGKQ, EVA1B, GNA12, TP53INP2, SPTY2D1, PLPP5, ANKRD10, RHOBTB2, TAF10, ANTXR2, ZCCHC14, CCNF, ZNF784, TRMT1, GOLGA2, JPT2, NIBAN2, MYO1D, VPS37C, ZBTB4, ATXN3, RSBN1, SPTB, TPCN1, NUP214, FBXL20, ALYREF, ZSCAN18, NEMF, RAPGEF3, CDK16, NRBP2, MTFR1L, CAPN1, CWC22, GTF2B, ANAPC11, C19orf47, ISCA1, LRBA, TEX10, GIPC1, HECTD1, RHEB, ZNF490, BAHD1, ZNF12, HSPA8, TNS3, BAMBI, ASB6, CD53, KBTBD2, APPBP2, JAG2, PARP4, POFUT2, PPP1R12A, AKAP8, CDR2, UBE2N, NUP43, UBE3B, RALGDS, GORASP1, DAB2, DBNL, SLX4, TNIK, GNB5, POLE, MKNK1, FMNL3, VASH1, SLC2A3, ITSN2, ANAPC15, STXBP2, CCNT1, SLC25A39, SHC1, PPP1R9B, PDGFA, ABHD17A, FCHSD1, FAAP100, YPEL3, LTN1, BBIP1, ZNF841, SORBS1, ARID3A, PHC2, SURF4, BTAF1, IRF2, ZNF497, CHST2, ZNF704, NEMP1, STX3, LRIF1, ADAMTS7, PGAP1, LIME1, FLNA, CNNM3, ARHGAP21, PLAGL1, AIFM1, MANF, TAF9B, ZNF266, TPM2, ATP6V1H, PSME3IP1, MICOS13, FIGNL1, GPR108, AGBL5, IP6K1, MCM4, AP3M2, PTGS1, MTMR7, ABTB1, MYD88, SKIL, XPO1, ZNF560, NDEL1, MRPL43, SIX5, DVL2, SEC24D, RFX2, PARP12, LTA4H, STIL, GZF1, SLC35A2, CBX3, CLCN7, GNPTG, SP2, PEPD, COL6A1, DUT, GUK1, MEF2C, NAB1, IFITM3, OSBPL2, VKORC1, CEP250, FRYL, PLEKHA8, HNRNPL, DNMT3A, PGAP3, M6PR, PLIN2, OTULIN, CHTF18, ADGRA2, SLC26A6, SLC10A3, HSPG2, NECTIN1, ZC3H7A, KHSRP, GOLGB1, KHDC4, SPPL2B, DCTN1, KRR1, CKS1B, TOB2, RELA, OLFM2, CAPN12, SMIM29, DNAAF9, GOLGA3, NEIL1, MMP14, ARG2, MBD1, RPA2, JOSD1, PDE12, ZNF692, COMMD5, CDK2, FEN1, MEF2D, HDLBP, SCAMP2, SLC18A2, RNF6, TMEM269, TADA2B, CD44, GCSAML, HS6ST1, CDK11B, SARAF, ANGEL1, ZNF543, SIDT2, HYCC2, CALM3, TIMP1, CELF6, VGLL4, TRAF6, MFAP3L, DSTYK, ACTN1
